Gene lists read by software from the paper's tables and supplementary files (Rummagene). Names were converted to human gene symbols, whatever the organism studied; row order is not kept.

Genes (22): NIPA2, ARHGAP11B, SEZ6L2, TUBGCP5, OTUD7A, CHRFAM7A, KCTD13, FAN1, CYFIP1, TRPM1, CDK13, CHKB, CHRNA7, KLF13, MAPK3, MTMR10, MPLKIP, ACR, SHANK3, NIPA1, MAPK8IP2, TAOK2
Column: MGG3-10-e1939-s001.xlsx-Foglio1-NOTA_1
Caption: A complete list of all CNVs detected by aCGH analysis is provided as Table **S1**  Table S1  Click here for additional data file

Genes (7): CHKB, SHANK3, ARHGAP11B, CHRNA7, FAN1, OTUD7A, TRPM1
Column: MGG3-10-e1939-s001.xlsx-Foglio2-Unnamed_1
Caption: A complete list of all CNVs detected by aCGH analysis is provided as Table **S1**  Table S1  Click here for additional data file

Paper: PMC9356560
